Paper: PMC5655668 (part 1 of 3)
Gene lists read by software from the paper's tables and supplementary files (Rummagene). Names were converted to human gene symbols, whatever the organism studied; row order is not kept.

Column: 41467_2017_1153_MOESM7_ESM.xlsx-paclitaxel-symbol; 41467_2017_1153_MOESM7_ESM.xlsx-paclitaxel-gene_id
Caption: out of 5, 6 out of 11, and 11 out of 35 biomarkers for AZD62**4**  Supplementary Data 4
Genes (8): EPB41L4A, FAM174A, KLHDC9, MAGED2, RPL12, RPSA, SCUBE2, SNRPB

Column: 41467_2017_1153_MOESM7_ESM.xlsx-Erlotinib-symbol; 41467_2017_1153_MOESM7_ESM.xlsx-Erlotinib-gene_id
Caption: out of 5, 6 out of 11, and 11 out of 35 biomarkers for AZD62**4**  Supplementary Data 4
Genes (6): CDH3, GJB3, GPRIN2, GSDMC, ITGB6, MST1R

Column: 41467_2017_1153_MOESM5_ESM.xlsx-Erlotinib-Unnamed_1; 41467_2017_1153_MOESM5_ESM.xlsx-Erlotinib-Unnamed_11
Caption: identified in our training set using gCSI, a large pharmacogenomic dataset recently released by Genentech**2**  Supplementary Data 2
Genes (39): ALPG, ALPP, ALS2CL, ANKRD30B, ANXA8, ATP8B1, CACNA1C, CDH3, CDS1, CHGB, CLDN1, DMKN, EPB41L1, GABRE, GJB3, GPRIN2, GSDMC, HEPACAM2, INPP4B, ITGB4, ITGB6, KCNIP3, KCNK1, KLC3, MST1R, MUC16, PROM2, RIPK4, SCEL, SHANK2, SLC37A2, SPRR3, STK31, TACSTD2, TC2N, TNK1, UPK2, VGLL1, VTCN1

Column: 41467_2017_1153_MOESM5_ESM.xlsx-lapatinib-symbol; 41467_2017_1153_MOESM5_ESM.xlsx-lapatinib-gene_id
Caption: identified in our training set using gCSI, a large pharmacogenomic dataset recently released by Genentech**2**  Supplementary Data 2
Genes (29): ADAMTSL1, ALPP, ANK2, ANKRD2, BPIFB1, ERP27, FBXW10B, FGD6, GAST, GJB3, GPR87, IGFL1, IL36RN, KRT17, MUC16, NECTIN4, PADI1, PCSK1, PHC2, PPP1R13L, SCEL, SPATA6, SPRR3, TACSTD2, TFAP2C, TLX1, TMEFF2, UPK3B, ZFR2

Column: 41467_2017_1153_MOESM5_ESM.xlsx-paclitaxel-symbol; 41467_2017_1153_MOESM5_ESM.xlsx-paclitaxel-gene_id
Caption: identified in our training set using gCSI, a large pharmacogenomic dataset recently released by Genentech**2**  Supplementary Data 2
Genes (19): ABCB1, ABCB4, ANP32B, C18orf32, CDCA4, DDX39B, DQX1, ENPP5, HS3ST6, HTR7, LINGO2, MAGOH, NSG2, PIPOX, PPP1R9A, RPP40, SCIN, STX10, STXBP6

Column: 41467_2017_1153_MOESM5_ESM.xlsx-PD-0325901-symbol
Caption: identified in our training set using gCSI, a large pharmacogenomic dataset recently released by Genentech**2**  Supplementary Data 2
Genes (461): ABAT, ABCC8, ADGRB3, ADGRE2, ADGRE5, AFF2, AIF1, AMPH, ANKS1B, ANTXR2, APBB1IP, APOBR, ARAP3, ARHGAP30, ARHGAP9, ATCAY, ATP1A3, ATP6V1G2, AUTS2, BACH2, BCL7A, BEND4, BEND5, BEST3, BLK, BOC, BRAF, BRICD5, BSN, BTBD17, C11orf21, C14orf132, CACNA1A, CACNA1B, CACNA1C, CACNA2D2, CADPS, CALY, CAMK2B, CAMK4, CAMKV, CAND2, CAPN2, CARD6, CARMIL2, CARMIL3, CASD1, CASP4, CATSPER1, CBFA2T2, CBFA2T3, CCDC177, CCDC28B, CCDC68, CCKBR, CD207, CD300A, CD52, CD68, CD79B, CDKN2C, CECR2, CELF3, CEP97, CHGA, CHODL, CHRNA3, CHRNB2, CHRNB4, CHST8, CLDN12, CLDN5, CLEC16A, CLIC1, CMTR1, CNIH2, CNR1, CNTN4, COL9A2, CPNE8, CPT1C, CREG2, CRMP1, CSF3R, CSRNP3, CST3, CTNND2, CTXN2, CYFIP2, DAND5, DCHS1, DCLK2, DENND2A, DGKG, DHX32, DISP3, DLGAP3, DNAI1, DNALI1, DOCK5, DOK6, DPF1, DPYSL5, DRAXIN, DTX1, DUSP26, DUSP6, DYDC2, DYNLT2B, E2F1, E2F2, E4F1, EBF1, EFS, ELAVL2, ELAVL3, EMILIN3, EML6, ENOX1, EOGT, ERO1A, ETV4, FAIM2, FAM131A, FAM163B, FBLN7, FBN3, FBXO10, FCAR, FCGR1A, FCGR2A, FERMT1, FMN2, FNDC5, FOSL1, FOXN4, FRRS1L, FXYD5, GABRB3, GADD45G, GBGT1, GCSAM, GDAP1L1, GFRA1, GKAP1, GNA15, GNAZ, GNB3, GNGT2, GNMT, GPAT3, GPC2, GPR173, GPR6, GPRASP1, GRIA2, GRIK3, GRM2, GRM4, GSTO1, HAL, HCN4, HDIP1, HECA, HEPACAM2, HEXB, HRH2, HRH3, HSD17B6, HSF2, HTR6, IER3, IGFBPL1, IKZF1, IKZF3, IL16, INA, INSM1, IQCC, IRAG2, IRAK1BP1, ITGA2, ITPRIPL1, ITPRIPL2, JAKMIP1, JAKMIP2, KANTR, KATNAL2, KCNA6, KCNB2, KCNC1, KCNH7, KCNJ4, KCNK12, KCNMB2, KCNQ2, KHDRBS2, KIF1A, KIF5A, KIF5C, KLF3, KLHDC3, KLHL14, KLHL32, KRTAP10-1, KSR2, LAIR1, LCP2, LHX9, LRCH2, LRFN2, LTBR, LYZ, MAGED4, MAGI2, MAP1A, MAP4K1, MAPK10, MAPK8IP2, MCEMP1, MED12L, MEGF11, MLANA, MLC1, MLKL, MS4A3, MSH6, MSI1, MTMR7, MYEF2, MYO1F, MYRIP, NACAD, NBEA, NCAN, NECAB2, NELL2, NEUROD1, NEUROG2, NEXMIF, NFASC, NHLH1, NIBAN3, NKAIN1, NLRP3, NOL4, NPAS2, NRXN1, NRXN2, NT5E, NTN3, NUDT13, NXF3, OR13A1, PAX5, PCDH12, PCDH8, PCLO, PDE1A, PELI1, PHF21B, PHLDA1, PIANP, PIAS2, PLAUR, PLD1, PLEK2, PLEKHG4B, PLEKHO1, PLPPR4, POGZ, POU2AF1, POU2F2, PPM1E, PPP1R16B, PRDM8, PREX2, PRLHR, PRPH, PRR36, PRSS57, PSD, PVRIG, PXN, PYGL, RAB39B, RAB3GAP1, RAB9B, RABEP2, RABGAP1L, RAI2, RALB, RAMP2, RAP2B, RASGRP1, RBM10, RBM38, RBMS3, RCAN2, REEP1, RGS13, RGS9, RHOG, RIC3, RIMS3, RIMS4, RNASE2, RNF149, RNF150, RNF187, RPS6KA4, RSPH4A, RUBCN, RUFY3, RUNDC3A, RUNX1T1, RXFP3, S100A11, SARM1, SASH3, SBK1, SCG3, SCN3A, SCN3B, SCN4B, SCRT1, SDK1, SDK2, SELENOV, SEMA4D, SEPTIN1, SEPTIN3, SERPINB5, SEZ6, SEZ6L, SFXN3, SH3GL2, SH3TC2, SIM1, SIRPB1, SIT1, SIX2, SIX6, SLAIN1, SLC16A3, SLC28A3, SLC29A4, SLC35D2, SLC4A8, SLC5A2, SLC7A14, SLIT1, SMAD9, SMAGP, SMIM45, SMIM8, SMOX, SNX22, SNX33, SOS1, SOX11, SPIB, SPRED1, SPRY2, SPSB4, SRRM3, SRSF12, SSTR2, ST18, ST6GALNAC5, ST8SIA2, STAC2, STAP1, STAR, STRBP, STX1B, STXBP5L, SYN1, SYN2, SYNDIG1, SYNE1, SYNGAP1, SYNGR1, SYT11, SYT7, TAGLN3, TBC1D24, TCEAL2, TCEAL5, TCF3, TCF4, TGM5, THAP8, TLCD3B, TLR4, TMBIM1, TMC7, TMEM151B, TMEM179, TMEM25, TMEM38A, TMEM63C, TMEM8B, TMPRSS11E, TMSB15A, TMSB15B, TNFRSF13C, TNFRSF1A, TNK1, TNS4, TOR4A, TPD52, TRIM36, TRIM46, TRO, TSPAN33, TSPOAP1, TSPYL2, TSPYL4, TUBA1A, TUBB2B, TUNAR, TXLNB, TXNDC16, TYROBP, UBE2QL1, UCP2, UNC79, USP30, USP49, VASH2, VWA5B2, WASF1, WDR7, WNK3, XKR7, YPEL1, ZBTB8B, ZCCHC12, ZCCHC18, ZDHHC15, ZDHHC22, ZFP36L2, ZIC3, ZNF107, ZNF138, ZNF157, ZNF253, ZNF273, ZNF423, ZNF48, ZNF540, ZNF653, ZNF682, ZNF711, ZNF736, ZNF737, ZNF738, ZNF764, ZNF821, ZSWIM9

Column: 41467_2017_1153_MOESM5_ESM.xlsx-PD-0325901-gene_id
Caption: identified in our training set using gCSI, a large pharmacogenomic dataset recently released by Genentech**2**  Supplementary Data 2
Genes (462): ABAT, ABCC8, ADGRB3, ADGRE2, ADGRE5, AFF2, AIF1, AMPH, ANKS1B, ANTXR2, APBB1IP, APOBR, ARAP3, ARHGAP30, ARHGAP9, ATCAY, ATP1A3, ATP6V1G2, AUTS2, BACH2, BCL7A, BEND4, BEND5, BEST3, BLK, BOC, BRAF, BRICD5, BSN, BTBD17, C11orf21, C14orf132, CACNA1A, CACNA1B, CACNA1C, CACNA2D2, CADPS, CALY, CAMK2B, CAMK4, CAMKV, CAND2, CAPN2, CARD6, CARMIL2, CARMIL3, CASD1, CASP4, CATSPER1, CBFA2T2, CBFA2T3, CCDC177, CCDC28B, CCDC68, CCKBR, CD207, CD300A, CD52, CD68, CD79B, CDKN2C, CECR2, CELF3, CEP97, CHGA, CHODL, CHRNA3, CHRNB2, CHRNB4, CHST8, CLDN12, CLDN5, CLEC16A, CLIC1, CMTR1, CNIH2, CNR1, CNTN4, COL9A2, CPNE8, CPT1C, CREG2, CRMP1, CSF3R, CSRNP3, CST3, CTNND2, CTXN2, CYFIP2, DAND5, DCHS1, DCLK2, DENND2A, DGKG, DHX32, DISP3, DLGAP3, DNAI1, DNALI1, DOCK5, DOK6, DPF1, DPYSL5, DRAXIN, DTX1, DUSP26, DUSP6, DYDC2, DYNLT2B, E2F1, E2F2, E4F1, EBF1, EFS, ELAVL2, ELAVL3, EMILIN3, EML6, ENOX1, EOGT, ERO1A, ETV4, FAIM2, FAM131A, FAM163B, FBLN7, FBN3, FBXO10, FCGR1A, FCGR2A, FERMT1, FMN2, FNDC5, FOSL1, FOXN4, FRRS1L, FXYD5, GABRB3, GADD45G, GBGT1, GCSAM, GDAP1L1, GFRA1, GKAP1, GNA15, GNAZ, GNB3, GNGT2, GNMT, GPAT3, GPC2, GPR173, GPR6, GPRASP1, GRIA2, GRIK3, GRM2, GRM4, GSTO1, HAL, HCN4, HDIP1, HECA, HEPACAM2, HEXB, HRH2, HRH3, HSD17B6, HSF2, HTR6, IER3, IGFBPL1, IKZF1, IKZF3, IL16, INA, INSM1, IQCC, IRAG2, IRAK1BP1, ITGA2, ITPRIPL1, ITPRIPL2, JAKMIP1, JAKMIP2, KANTR, KATNAL2, KCNA6, KCNB2, KCNC1, KCNH7, KCNJ4, KCNK12, KCNMB2, KCNQ2, KHDRBS2, KIF1A, KIF5A, KIF5C, KLF3, KLHDC3, KLHL14, KLHL32, KRTAP10-1, KSR2, LAIR1, LCP2, LHX9, LRCH2, LRFN2, LTBR, LYZ, MAGED4, MAGI2, MAP1A, MAP4K1, MAPK10, MAPK8IP2, MCEMP1, MED12L, MEGF11, MLANA, MLC1, MLKL, MS4A3, MSH6, MSI1, MTMR7, MYEF2, MYO1F, MYRIP, NACAD, NBEA, NCAN, NECAB2, NELL2, NEUROD1, NEUROG2, NEXMIF, NFASC, NHLH1, NIBAN3, NKAIN1, NLRP3, NOL4, NPAS2, NRXN1, NRXN2, NT5E, NTN3, NUDT13, NXF3, OR13A1, PAX5, PCDH12, PCDH8, PCLO, PDE1A, PELI1, PHF21B, PHLDA1, PIANP, PIAS2, PLAUR, PLD1, PLEK2, PLEKHG4B, PLEKHO1, PLPPR4, POGZ, POU2AF1, POU2F2, PPM1E, PPP1R16B, PRDM8, PREX2, PRLHR, PRPH, PRR36, PRSS57, PSD, PVRIG, PXN, PYGL, RAB39B, RAB3GAP1, RAB9B, RABEP2, RABGAP1L, RAI2, RALB, RAMP2, RAP2B, RASGRP1, RBM10, RBM38, RBMS3, RCAN2, REEP1, RGS13, RGS9, RHOG, RIC3, RIMS3, RIMS4, RNASE2, RNF149, RNF150, RNF187, RPS6KA4, RSPH4A, RUBCN, RUFY3, RUNDC3A, RUNX1T1, RXFP3, S100A11, SARM1, SASH3, SBK1, SCG3, SCN3A, SCN3B, SCN4B, SCRT1, SDK1, SDK2, SELENOV, SEMA4D, SEPTIN1, SEPTIN3, SERPINB5, SEZ6, SEZ6L, SFXN3, SH3GL2, SH3TC2, SIM1, SIRPB1, SIT1, SIX2, SIX6, SLAIN1, SLC16A3, SLC28A3, SLC29A4, SLC35D2, SLC4A8, SLC5A2, SLC7A14, SLIT1, SMAD9, SMAGP, SMIM45, SMIM8, SMOX, SNX22, SNX33, SOS1, SOX11, SPIB, SPRED1, SPRY2, SPSB4, SRRM3, SRSF12, SSTR2, ST18, ST6GALNAC5, ST8SIA2, STAC2, STAP1, STAR, STRBP, STX1B, STXBP5L, SYN1, SYN2, SYNDIG1, SYNE1, SYNGAP1, SYNGR1, SYT11, SYT7, TAGLN3, TBC1D24, TCEAL2, TCEAL5, TCF3, TCF4, TGM5, THAP8, TLCD3B, TLR4, TMBIM1, TMC7, TMEM151B, TMEM179, TMEM25, TMEM271, TMEM38A, TMEM63C, TMEM8B, TMPRSS11E, TMSB15A, TMSB15B, TMSB15C, TNFRSF13C, TNFRSF1A, TNK1, TNS4, TOR4A, TPD52, TRIM36, TRIM46, TRO, TSPAN33, TSPOAP1, TSPYL2, TSPYL4, TUBA1A, TUBB2B, TUNAR, TXLNB, TXNDC16, TYROBP, UBE2QL1, UCP2, UNC79, USP30, USP49, VASH2, VWA5B2, WASF1, WDR7, WNK3, XKR7, YPEL1, ZBTB8B, ZCCHC12, ZCCHC18, ZDHHC15, ZDHHC22, ZFP36L2, ZIC3, ZNF107, ZNF138, ZNF157, ZNF253, ZNF273, ZNF423, ZNF48, ZNF540, ZNF653, ZNF682, ZNF711, ZNF736, ZNF737, ZNF738, ZNF764, ZNF821, ZSWIM9

Column: 41467_2017_1153_MOESM4_ESM.xlsx-Sorafenib-Unnamed_1; 41467_2017_1153_MOESM4_ESM.xlsx-Sorafenib-Unnamed_11
Caption: We developed a meta-analysis pipeline enabling identification of molecular features predictive of sensitivity to **1**  Supplementary Data 1
Genes (65): ADGRA2, ALS2CL, ANKIB1, B4GALNT3, BIRC3, BRF2, C20orf96, C6orf132, CASK, CAV2, CBLL1, COQ8A, CREB3, CUX1, DGLUCY, DOK7, EFEMP1, ERLIN2, FANCE, FRAT2, GCC1, GPRC5A, HIVEP1, IFIT2, IFIT3, ITGA3, ITGB4, JRKL, KRTAP5-2, LCN2, MEAK7, MET, MYO6, NPIPA2, NTN4, OCIAD2, PARP12, PCYOX1L, PHLDB2, PLEKHO2, PLPBP, PMEPA1, PPL, PTDSS1, RAB34, RAB9A, RFLNB, RPL10A, RPL3, RPL30, RPL7, RPS3A, S100A11, S100A6, SAMD9, SCEL, SLC44A2, SSBP4, TAB3, THBS1, TINAGL1, TOP1MT, TUFT1, UBE2H, ZNFX1

Column: 41467_2017_1153_MOESM4_ESM.xlsx-Sorafenib-Unnamed_2
Caption: We developed a meta-analysis pipeline enabling identification of molecular features predictive of sensitivity to **1**  Supplementary Data 1
Genes (51): ADGRA2, ALS2CL, BIRC3, BRF2, C20orf96, C6orf132, CAV2, COQ8A, CREB3, CUX1, DGLUCY, DOK7, EFEMP1, ERLIN2, FANCE, FRAT2, GCC1, GPRC5A, HIVEP1, IFIT2, IFIT3, ITGA3, ITGB4, JRKL, KRTAP5-2, LCN2, MEAK7, MET, NPIPA2, NTN4, OCIAD2, PARP12, PHLDB2, PLPBP, PMEPA1, PPL, PTDSS1, RFLNB, RPL10A, RPL3, RPL7, RPS3A, SAMD9, SCEL, SLC44A2, SSBP4, TAB3, THBS1, TINAGL1, TOP1MT, UBE2H

Column: 41467_2017_1153_MOESM4_ESM.xlsx-PHA-665752-symbol; 41467_2017_1153_MOESM4_ESM.xlsx-PHA-665752-gene_id
Caption: We developed a meta-analysis pipeline enabling identification of molecular features predictive of sensitivity to **1**  Supplementary Data 1
Genes (100): ADCY2, ADGRV1, ADH5, ADNP, AHCY, AMT, ANGPT2, AP2M1, ARHGAP8, ATF3, BNIPL, BOC, BRSK2, C20orf204, CARD16, CCDC102B, CCNH, CDRT4, CPB1, CPT1B, CUL5, CXorf58, DLGAP3, ELAVL2, EMILIN3, FERRY3, FPGT, GAREM2, GBP3, GPN1, GPR12, GRIP2, HFM1, HLA-B, HLA-C, HPCA, IGDCC3, INPP5F, IQGAP1, KLK7, LPO, LRP2, MCOLN2, MESP2, METRNL, MICB, MPPED2, MRAP2, MRPL18, MTMR1, MTSS1, MYO3B, NECAB2, NEURL1, NPL, NSG1, NVL, NXPH3, OR11H6, OR13A1, OR2A25, OR5AU1, PCMTD2, PCSK1N, PCYT1B, PDE9A, PHYHIPL, PLEC, POU2F1, PRCP, PRDX4, PRPSAP2, RAD9B, RCC1, RHBDL3, RPS6KA5, RTP4, SACK1D, SEMA6C, SHE, SIM1, SIRAL2, SLC25A6, SLC35G5, SPECC1, SPRTN, STK33, SYT5, TADA1, TAPBP, TOLLIP, TP63, TTK, UBA2, UBQLN4, VAC14, WDR48, ZBTB49, ZC3H18, ZFP36

Column: 41467_2017_1153_MOESM4_ESM.xlsx-Nutlin-3-symbol; 41467_2017_1153_MOESM4_ESM.xlsx-Nutlin-3-gene_id
Caption: We developed a meta-analysis pipeline enabling identification of molecular features predictive of sensitivity to **1**  Supplementary Data 1
Genes (8): APOBEC3H, DDB2, EDA2R, MDM2, NFATC1, PHLDA3, SPATA20, ZMAT3

Column: 41467_2017_1153_MOESM4_ESM.xlsx-Nilotinib-symbol
Caption: We developed a meta-analysis pipeline enabling identification of molecular features predictive of sensitivity to **1**  Supplementary Data 1
Genes (40): ABCB7, AJUBA, ANKRD29, ANXA13, APBA2, ATP8B3, BRMS1L, CASK, CD37, CST5, DNAJC19, DUX4, EBF3, EHF, FBXL8, HCCS, HNF1A, HOXB2, HSF1, IFNLR1, KLHL21, LGR6, LINGO4, MIA2, MSRA, MYO3B, NEK5, OR2S2, PLCB4, RAET1L, REG1A, RIC3, SECTM1, TATDN1, TMEM26, TMPRSS3, TOP1MT, TRIP11, ZNF7, ZNF81

Column: 41467_2017_1153_MOESM4_ESM.xlsx-Nilotinib-gene_id
Caption: We developed a meta-analysis pipeline enabling identification of molecular features predictive of sensitivity to **1**  Supplementary Data 1
Genes (41): ABCB7, AJUBA, ANKRD29, ANXA13, APBA2, ATP8B3, BRMS1L, CASK, CD37, CST5, DNAJC19, DUX4, EBF3, EHF, FBXL8, HCCS, HNF1A, HOXB2, HSF1, IFNLR1, KLHL21, LGR6, LINGO4, LOC124903372, MIA2, MSRA, MYO3B, NEK5, OR2S2, PLCB4, RAET1L, REG1A, RIC3, SECTM1, TATDN1, TMEM26, TMPRSS3, TOP1MT, TRIP11, ZNF7, ZNF81

Column: 41467_2017_1153_MOESM4_ESM.xlsx-PLX4720-symbol; 41467_2017_1153_MOESM4_ESM.xlsx-PLX4720-gene_id
Caption: We developed a meta-analysis pipeline enabling identification of molecular features predictive of sensitivity to **1**  Supplementary Data 1
Genes (91): AKR1E2, ANXA11, APLF, BCL2L2, BTBD3, C11orf65, C3orf70, CATSPERB, CC2D2A, CCZ1B, CLCN3, CMKLR2, COL4A6, CRHBP, CTNND1, DCAF6, DDX25, DHFR, DHFR2, DLGAP1, ENO2, F12, FAXC, FCMR, FGGY, FOXA1, FOXO3, FREM1, GGTLC2, GRAMD2B, HGS, HMGCS1, HSDL2, HTR7, IGFALS, IGFL2, IRAK1BP1, JPH2, KCNN2, KIAA0825, KLF15, LIFR, MAGEA9, MAGEA9B, MAPK4, MKRN2OS, MPC2, MRGPRF, MSLN, NKX2-4, NPY4R, NR6A1, NUDT1, OLR1, PCMTD2, PCSK9, PREX2, PRNP, PRR11, PSMB7, RAB30, RAP1GAP, RGS14, RIT1, RPS6KA2, RXRG, SH3PXD2A, SHANK1, SIRT2, SLCO5A1, SMAD5, SPRY2, STK38, STMN3, SYT14, TAGLN3, THBS3, TNFRSF11A, TOMM7, TOR3A, TPGS2, TRAPPC2L, TRPT1, TSHZ2, UNC80, UPK1B, XKR7, YY1AP1, ZNF197, ZNF25, ZNF704

Column: 41467_2017_1153_MOESM4_ESM.xlsx-Erlotinib-symbol; 41467_2017_1153_MOESM4_ESM.xlsx-Erlotinib-gene_id
Caption: We developed a meta-analysis pipeline enabling identification of molecular features predictive of sensitivity to **1**  Supplementary Data 1
Genes (61): ADAMTSL3, ADGRF1, ALPG, ALPP, ALS2CL, ANKRD30B, ANXA8, ATG9B, ATP8B1, BICDL2, CACNA1C, CARD14, CDH3, CDS1, CHGB, CLDN1, CYP26B1, CYP2S1, DMKN, EPB41L1, EPHB4, FAIM2, FOLR3, FOXP4, GABRE, GALNT15, GCNT3, GJB3, GPRIN2, GSDMC, HEPACAM2, INPP4B, ITGB4, ITGB6, KCNIP3, KCNK1, KLC3, KLK8, MST1R, MUC16, NRXN2, PAPPA2, PLAC9, PROM2, RIPK4, SCEL, SHANK2, SLC37A2, SLC6A11, SLCO3A1, SPRR3, SPSB4, STK31, TACSTD2, TC2N, TFAP2C, TNK1, TNS4, UPK2, VGLL1, VTCN1

Column: 41467_2017_1153_MOESM4_ESM.xlsx-lapatinib-symbol; 41467_2017_1153_MOESM4_ESM.xlsx-lapatinib-gene_id
Caption: We developed a meta-analysis pipeline enabling identification of molecular features predictive of sensitivity to **1**  Supplementary Data 1
Genes (41): ADAMTSL1, ALPP, AMZ2, ANK2, ANKRD2, BPIFB1, CLCA2, DSC3, ERP27, EXTL1, FBXW10B, FGD6, GAST, GJB3, GPR87, IGFL1, IL13RA2, IL36RN, KLHL30, KRT17, MUC16, NECTIN4, PADI1, PCSK1, PHC2, PPP1R13L, PPY, RHOBTB2, SCEL, SEPTIN3, SHANK2, SPATA6, SPRR3, TACSTD2, TC2N, TFAP2C, TLX1, TMEFF2, TNS4, UPK3B, ZFR2

Column: 41467_2017_1153_MOESM4_ESM.xlsx-PD-0332991-symbol; 41467_2017_1153_MOESM4_ESM.xlsx-PD-0332991-gene_id
Caption: We developed a meta-analysis pipeline enabling identification of molecular features predictive of sensitivity to **1**  Supplementary Data 1
Genes (83): ABAT, ACTC1, ANOS1, ARID4B, BTK, C1orf105, C1orf198, CDKN1C, CHL1, CLXN, CSNK1A1L, CYRIA, DAAM2, DMTF1, DPF1, ELAVL2, EXOC7, FAM76A, FARP1, FAT3, FNDC5, GIMAP4, GRHL1, HIF3A, HOXA7, HSD17B12, KCTD16, KRABD3, LANCL3, LCNL1, LDLRAD3, LGALS8, MAGEA12, MFSD6, MLST8, MOSPD2, MRPS27, MYC, NAIF1, NEFM, NHS, OR2L8, PGBD5, PIGX, PINLYP, PPME1, PTPRN, RAB11FIP4, RAD17, RASGEF1C, RB1, REEP1, RGS7, RPLP0, RTN1, RUBCN, RUNDC3B, SBSPON, SCUBE1, SERTM1, SH3PXD2A, SHE, SLC20A1, SLC2A4, SLC30A2, SLN, SNAP91, SP110, SPAG17, SPRR2E, SPTBN4, STON2, STXBP5, TBX15, TEX2, TGIF2LY, TMEM255A, TPMT, TRIM9, TTYH2, VWA5B2, WDR44, WNK3

Column: 41467_2017_1153_MOESM4_ESM.xlsx-AZD0530-symbol; 41467_2017_1153_MOESM4_ESM.xlsx-AZD0530-gene_id
Caption: We developed a meta-analysis pipeline enabling identification of molecular features predictive of sensitivity to **1**  Supplementary Data 1
Genes (96): AAAS, ACSS2, ACTN4, ADAP1, AIRIM, ALDH9A1, ALS2CL, ANKRD27, ANKRD55, ASB1, ATP6V1G2, ATP8B2, B4GALT3, BCL2L11, BCL2L12, BTK, C1orf122, C1orf21, C9orf72, CAMK2N2, CAST, CELF6, CELSR3, CLCF1, CLK2, CTNND1, CTSH, DIAPH1, DOK2, DSC2, EDEM3, EML5, EML6, ENPP3, EPHB4, F13A1, FMC1, GNPTG, GOSR2, GRK4, HAGHL, HES1, ID1, IL40, ITGB6, JUP, KCNN4, KIF13A, LTAP1, LYSMD1, MED15, MYO18A, NAA40, NDUFB11, NFATC1, NFE2, NHSL3, NIT1, NT5DC4, P2RY2, PACSIN2, PDGFB, PHACTR2, PHKB, PIM1, PPM1L, PRKCB, PROSER2, PTPRC, RAB11FIP1, RBM18, RPP25L, RXYLT1, SACK1A, SACK1H, SAMSN1, SCEL, SEC11C, SLC25A22, SLC6A6, SNAPIN, SOCS1, STK39, STON2, STRIP1, STXBP1, SYCP2L, TBC1D22A, TGM2, THRB, TIGD4, TNFRSF21, UNC13D, VAMP4, VSIR, ZC3H10

Column: 41467_2017_1153_MOESM4_ESM.xlsx-TAE684-symbol
Caption: We developed a meta-analysis pipeline enabling identification of molecular features predictive of sensitivity to **1**  Supplementary Data 1
Genes (57): AGPAT4, BTK, C5, CCDC136, CCDC68, CD80, CFAP20DC, CLDN14, CLEC2D, CPOX, CREB3L3, CSF3, DERA, DGKI, DLL3, ENO2, EPHA5, ESCO1, FGA, FGF1, FGF5, G3BP2, GCSAM, GPR6, GRIN2A, INSC, IQGAP2, IRF8, KCNMA1, KRTAP4-16, MCF2L, MIA2, MRPL38, NR3C1, OR6F1, PARD3B, PHC2, PLPP4, PTPN22, PYHIN1, RGS9, RSAD1, SAMD3, SEC61A2, SEPTIN11, SLAMF6, SLC6A20, SMPD3, SORCS1, SRC, STAP1, TGIF2LX, TMEM150B, TMOD2, TMSB15B, UGT2B11, UST

Column: 41467_2017_1153_MOESM4_ESM.xlsx-TAE684-gene_id
Caption: We developed a meta-analysis pipeline enabling identification of molecular features predictive of sensitivity to **1**  Supplementary Data 1
Genes (56): AGPAT4, BTK, C5, CCDC136, CCDC68, CD80, CFAP20DC, CLDN14, CLEC2D, CPOX, CREB3L3, CSF3, DERA, DGKI, DLL3, ENO2, EPHA5, ESCO1, FGA, FGF1, FGF5, G3BP2, GCSAM, GPR6, GRIN2A, INSC, IQGAP2, IRF8, KCNMA1, KRTAP4-16, MCF2L, MRPL38, NR3C1, OR6F1, PARD3B, PHC2, PLPP4, PTPN22, PYHIN1, RGS9, RSAD1, SAMD3, SEC61A2, SEPTIN11, SLAMF6, SLC6A20, SMPD3, SORCS1, SRC, STAP1, TGIF2LX, TMEM150B, TMOD2, TMSB15B, UGT2B11, UST

Column: 41467_2017_1153_MOESM4_ESM.xlsx-AZD6244-symbol
Caption: We developed a meta-analysis pipeline enabling identification of molecular features predictive of sensitivity to **1**  Supplementary Data 1
Genes (131): ADGRV1, AKAP14, ALX4, AMPH, ARHGAP33, ATCAY, ATP6V1G2, AUTS2, BEND4, BEST3, BTBD17, CACNA1B, CACNA1C, CACNA2D2, CADPS, CBFA2T2, CCDC110, CCDC177, CCDC28B, CIITA, CLDN1, CLSTN2, CNR1, CTNND2, DENND2A, DGKB, DHX32, DNAAF3, DOK6, DPYSL5, EBF1, ELAPOR1, ELAVL3, ELL3, ELMO3, EOGT, ERO1A, ETV4, FAM13C, FAM163B, FRRS1L, FYB1, GALNT8, GDAP1L1, GPR6, GRM2, HES2, HMGA2, HRH3, HSD17B2, IGF2BP2, IKZF1, IL21R, IRAG2, IRAK1BP1, ITGA6, KCNB2, KCNMB2, KCNN3, KDM2B, KIF5C, KLHL32, KSR2, LAMB3, LDB2, LGI2, LIPH, LMNA, MAP2K4, MAP4K1, MAPK10, MEGF11, MTMR11, MTMR7, MYEOV, NDFIP2, NHLH1, NKAIN1, NREP, NTN3, P2RY8, PCLO, PHF21B, PHF8, PLCH2, POU2F2, PRPS1, PTPRC, RAMP2, RASGEF1B, RELN, RGS20, RGS9, RHBDL3, RPS2, S100A11, SACK1A, SAP30, SCN1A, SEC16B, SERPINB5, SEZ6, SH3TC2, SLC35D2, SLC7A14, SMIM8, SNX22, SSTR2, ST6GALNAC5, SYN1, SYNDIG1, SYT11, TAF6, TCEAL5, TCF4, THAP8, TIGIT, TMBIM1, TMEM151B, TMEM63C, TNFRSF1A, TRIM46, TSPYL2, TXLNB, VSIG1, WDFY4, WDR24, ZC3H12D, ZCCHC18, ZNF157, ZNF385B

Column: 41467_2017_1153_MOESM4_ESM.xlsx-AZD6244-gene_id
Caption: We developed a meta-analysis pipeline enabling identification of molecular features predictive of sensitivity to **1**  Supplementary Data 1
Genes (132): ADGRV1, AKAP14, ALX4, AMPH, ARHGAP33, ATCAY, ATP6V1G2, AUTS2, BEND4, BEST3, BTBD17, CACNA1B, CACNA1C, CACNA2D2, CADPS, CBFA2T2, CCDC110, CCDC177, CCDC28B, CIITA, CLDN1, CLSTN2, CNR1, CTNND2, DENND2A, DGKB, DHX32, DNAAF3, DOK6, DPYSL5, EBF1, ELAPOR1, ELAVL3, ELL3, ELMO3, EOGT, ERO1A, ETV4, FAM13C, FAM163B, FRRS1L, FYB1, GALNT8, GDAP1L1, GPR6, GRM2, HES2, HMGA2, HRH3, HSD17B2, IGF2BP2, IKZF1, IL21R, IRAG2, IRAK1BP1, ITGA6, KCNB2, KCNMB2, KCNN3, KDM2B, KIF5C, KLHL32, KSR2, LAMB3, LDB2, LGI2, LIPH, LMNA, LOC400499, MAP2K4, MAP4K1, MAPK10, MEGF11, MTMR11, MTMR7, MYEOV, NDFIP2, NHLH1, NKAIN1, NREP, NTN3, P2RY8, PCLO, PHF21B, PHF8, PLCH2, POU2F2, PRPS1, PTPRC, RAMP2, RASGEF1B, RELN, RGS20, RGS9, RHBDL3, RPS2, S100A11, SACK1A, SAP30, SCN1A, SEC16B, SERPINB5, SEZ6, SH3TC2, SLC35D2, SLC7A14, SMIM8, SNX22, SSTR2, ST6GALNAC5, SYN1, SYNDIG1, SYT11, TAF6, TCEAL5, TCF4, THAP8, TIGIT, TMBIM1, TMEM151B, TMEM63C, TNFRSF1A, TRIM46, TSPYL2, TXLNB, VSIG1, WDFY4, WDR24, ZC3H12D, ZCCHC18, ZNF157, ZNF385B
